Source: Rummagene, which extracts columns of genes from supplementary tables. Genes are given as human symbols even where the study used another organism, and not in the table's order.

Genes (9): CLTC, GNA13, KIR3DL3, LRRC59, MED13, NICN1, NOL11, PRORP, SLC25A16
Column: v1.xml-Table_6-SYMBOL

Paper: PMC6786966
